Paper: PMC13748622
Source: Rummagene, which extracts columns of genes from supplementary tables. Genes are given as human symbols even where the study used another organism, and not in the table's order.

Column: 41419_2026_8896_MOESM1_ESM.docx-5-Primer
Genes (8): YTHDF3, ACTB, IL6, METTL3, YTHDF1, TERT, YTHDF2, GAPDH
